Paper: PMC5105288
Gene lists read by software from the paper's tables and supplementary files (Rummagene). Names were converted to human gene symbols, whatever the organism studied; row order is not kept.

Column: 12944_2016_Article_359.nxml--Gene
Caption: As a result, the 2-DE gel showed an obvious separation of cell proteins, which **1**  The identification of protein spots on 2-DEKIAA1429CBX3HNRNPKACTBRPLP0EPB41HSP90AB1SETPCNAACTG1CASP5PRMT1KRT9PLGLALRRC49
Genes (15): ACTB, ACTG1, CASP5, CBX3, EPB41, HNRNPK, HSP90AB1, KRT9, LRRC49, PCNA, PLGLB2, PRMT1, RPLP0, SET, VIRMA
